Source: Rummagene, which extracts columns of genes from supplementary tables. Genes are given as human symbols even where the study used another organism, and not in the table's order.

Genes (8): TDP1 TDP2 TOP1 TOP1MT TOP2A TOP2B TOP3A TOP3B
Column: 41580_2022_Article_452.nxml--Gene
Caption: Each human mitochondrial DNA (mtDNA) molecule consists of circular DNA of **1**  Pathogenicity of topoisomerase malfunctions and phenotypic dysfunctionsTOP1TOP1MTTOP2ATOP2BTOP3ATOP3BTDP1TDP2

Paper: PMC8883456
